Paper: PMC7083018
Source: Rummagene, which extracts columns of genes from supplementary tables. Genes are given as human symbols even where the study used another organism, and not in the table's order.

Column: Table_2.XLSX-W4_anytime_anyconc_results-Gene_Name
Caption: how many of them are known to be type I IFN-inducible (Table 2 and **Table S2**)  Upregulated genes in the ISG databases  Click here for additional data file
Genes (175): TMEM50A CIITA PSMB10 DHX58 IL18BP PSMB8 GIMAP8 IRF2 NLRC5 ATF3 SAMD9L DRAM1 NUB1 MAN1C1 TRAFD1 UMODL1 PHLDA1 LGALS8 NT5E PLA2G7 FGL2 PML TRANK1 ISG20 C2 NEURL3 DTNBP1 TRIM6-TRIM34 HSH2D MOCOS SCNN1G PMP22 SOCS1 TAP1 P2RX7 DTX3L SAMHD1 CD274 COMP LMO2 CMTR1 PSME2 TRIM34 UBD B3GNT9 PRRG2 KLF4 IRF7 CXCL10 RASGRP3 TXNIP SCML4 RIPK2 B2M STAT2 ZNFX1 CFLAR NR4A3 ALPK1 IL15 LGALS9 ADAR USP42 OAS1 IKBKE CARD16 SAT1 CMPK2 IRF9 TDRD7 TNFSF13B BLTP1 SCN9A IRF1 IL4I1 EGR1 NAP1L1 STX11 TAPBP APOBEC3G MUC4 SLC15A3 ZBP1 GMPR APOBEC3F UBE2L6 IRF8 STAT1 MLKL HERC5 OASL STAT3 PARP12 NMI BTC GJD3 HERC6 UBA7 TRIM21 IFIT1 STEAP4 PLEKHA4 USP18 FAP SIGLEC1 TRIM14 TAP2 ENPP4 ISG15 TTC31 SOX9 EHD4 RNF114 RNF213 SP110 TRIM25 APOBEC3H FZD5 SERPING1 IL15RA CFB PARP9 AQP9 TRIM26 CEACAM1 CDHR5 PDCD1LG2 FBXO39 CASP1 PSMF1 SLC25A28 TNFRSF11A DENND2D MOB3C IFI35 TNFSF10 SECTM1 TCEANC2 IFIT3 IFIT2 EIF2AK2 EPSTI1 RNF24 TGM2 IL2RA LIPA HLA-DOB SLAMF8 CTSS CD40 SAMD9 LAP3 RIGI HELZ2 PLXDC2 ICAM1 SLC4A9 RFX5 HBEGF TMEM140 BCL2L14 RSAD2 XAF1 RTP4 IFI6 IFIH1 LGALS9C NKX3-1 ETV7 TOR1B PATL1 PARP10 ZCCHC2 BST2 IL12RB1

Column: Table_2.XLSX-IFN-W4_-_all-Upregulated_genes_after_W4_treatment_any_time_any_concentration
Caption: how many of them are known to be type I IFN-inducible (Table 2 and **Table S2**)  Upregulated genes in the ISG databases  Click here for additional data file
Genes (217): SLC25A28 PLEKHA4 HELZ2 SAMD9L BST2 SIGLEC1 DTX3L CMTR1 LGALS8 ENPP4 RTP4 FOXS1 TMEM50A AFAP1L2 IL12RB1 IRF2 MEOX1 PML B2M PSME2 C2 NOS3 ATF3 TTLL6 TCEANC2 RFX5 EIF4E1B STAT1 PLXDC2 P2RX7 PRRG2 ETV7 ZNFX1 KANK4 STX11 UMODL1 UBA7 PARP10 MLKL PATL1 ZDHHC14 RNF24 BLTP1 CD40 MAN1C1 SCN9A ENTREP3 TRIM40 PARP9 TMEM140 ADAR PARP12 CEACAM1 CTSS USP18 STEAP4 GRAMD1B IRF1 PDCD1LG2 TRIM21 HERC6 SOCS1 ALPK1 CGAS HERC5 TOR3A PLA2G7 DTNBP1 ZFP36L1 RAB19 CIITA EGR1 RNF114 IFIT1 USP42 CFLAR POLR3GL SAMD9 PROKR1 FZD7 IKBKE DNAH11 IL15 PDE2A GIMAP8 TOR1B PSMB10 XAF1 TRIM14 PSMB8 ICAM1 SLAMF8 NMI ISG20 PSMF1 FBXO39 SUSD3 TXNIP EPSTI1 NKX3-1 IL4I1 UBD SOX9 TTC31 SLC22A31 ISG15 AGBL3 ITM2A NUB1 EIF2AK2 TNFSF10 CD274 LGALS9 SLC15A3 IFIT2 IRF7 FAP IL15RA DRAM1 REM2 ZNF142 IFI6 RNF213 LIPA SLC4A9 SIX1 ZC4H2 RSAD2 IRF9 KLF4 DHX58 TRANK1 C1QB AQP9 CLMP CNNM1 TRAFD1 TRIM26 STN1 RARS1 B3GNT9 BTC RIGI BICDL1 FGL2 BCL2L14 TRIM25 TGM2 GMPR TERF2IP IL2RA OASL LRRC31 MUC4 UBE2L6 HOXD13 SP110 OSBP2 MOCOS PHLDA1 JAZF1 TRIM34 SECTM1 TAPBP CASP1 OAS1 NEURL3 ZBP1 ICAM4 IFIT3 IFI35 GSAP ZCCHC2 SCNN1G CBLN3 COMP SLC6A12 SAT1 IL18BP CMPK2 FZD5 CXCL10 APOBEC3H EHD4 TNFSF13B BID INSRR TAP1 HBEGF STAT3 RIPK2 PLXNC1 STAT2 MOB3C LAP3 HSH2D TAP2 TDRD7 IRF8 ENDOU DENND2D RASGRP3 SAMHD1 LMO2 TENM3 TNFRSF11A SERPING1 SCML4 IFIH1 LRP10 NR4A3 GUCY1A1 NLRC5 GJD3 APOBEC3F GRIPAP1 NT5E

Column: Table_2.XLSX-IFN-W4_-_all-Unnamed_1
Caption: how many of them are known to be type I IFN-inducible (Table 2 and **Table S2**)  Upregulated genes in the ISG databases  Click here for additional data file
Genes (41): GBP6 IFIT1 IFI27L1 IFIT1B FBLL1 OR9I1 FARSB CPNE8 CCL8 GBP1 IFNL3 ERF DDX60 PARP14 GIMAP4 GBP4 IFITM3 ISG20 GIMAP7 SRRM3 OAS3 OR52B2 APOL6 IFI27L2 SP140 PARP15 BLTP1 TRIM22 FAM111B CYBB GBP5 PLSCR1 APOL3 TRIM5 BATF2 CAMKK2 EIF3E IRF4 GIMAP2 TRIM34 CD48

Column: Table_2.XLSX-W9_anytime_anyconc_results-Gene_Name
Caption: how many of them are known to be type I IFN-inducible (Table 2 and **Table S2**)  Upregulated genes in the ISG databases  Click here for additional data file
Genes (207): SAMD9L FZD5 TGM2 PSME2 IFIT1 TTC31 B2M IRF8 RNF213 RSAD2 SLAMF8 CNP IFIT2 TRIB3 KLF4 MLKL SOX9 FBXO39 UMODL1 TMEM50A FAP LGALS9 ATF3 HBEGF CIITA SLC24A4 LMO2 TXNIP TNFRSF1B UBE2L6 TREX1 HLA-DOB NUB1 ETV7 TRANK1 ENPP4 CDHR5 IRF7 ICAM1 SLC43A2 SIGLEC1 RAB20 ISG15 IRF1 NAP1L1 TRIM26 MOB3C BST2 DZIP1L IL15RA CFB LAP3 NLRC5 MUC4 AQP9 NR4A3 UBA7 ETV6 IKBKE IL18BP PARP10 MOCOS IL12RB1 STX11 LMCD1 PMP22 MYD88 TAP1 SLC25A28 IFIH1 IRF9 TNFSF13B RNF24 SAT1 HERC6 APOBEC3H TDRD7 FGL2 HERC5 ZNFX1 EPSTI1 PRRG2 PSMB10 CMPK2 TAP2 ITGB6 BTC TRIM38 PATL1 SAMHD1 TNFRSF11A TSKU SCNN1G BLTP1 PARP9 CFLAR HELZ2 PSMB8 NMI SOCS1 B3GNT9 TCEANC2 ADAR USP18 IL4I1 GJD3 TCIRG1 ALPK1 IFI6 SAMD9 STARD8 TRIM25 SHISA5 STAT1 OAS1 LGALS9C XAF1 CMTR1 DRAM1 STAT2 TRIM6-TRIM34 IGFBP5 STEAP4 APOBEC3F UBD TOR1B PLEKHA4 HSH2D RNF31 NOD1 TRIM21 SCML4 APOBEC3G CEACAM1 RTP4 EIF2AK2 RBCK1 DHX58 DENND2D SERPING1 IRF2 ISG20 CD274 IL2RA TRIM34 CXCL10 RFX5 SCN9A NKX3-1 SP110 GIMAP8 COMP EHD4 PARP12 RASGRP3 PDCD1LG2 IL15 TRAFD1 B3GNT7 CTSS ZNF710 IFIT3 GIMAP1 SLC15A3 ATRIP P2RX7 SLC4A9 LY6E PSMF1 NT5E OASL RIGI ASPHD2 NEURL3 ARID5A EGR1 PHLDA1 GMPR GTPBP1 TNFSF10 ZBP1 PLA2G7 TRIM14 IFI35 LIPA TMEM140 CARD16 INKA1 USP42 PML MAN1C1 RNF114 PLXDC2 LGALS8 DTX3L BCL2L14 SECTM1 RIPK2 DTNBP1 CD40 MSX1 CASP1 ST6GALNAC4 C2 STAT3 TAPBP ZCCHC2

Column: Table_2.XLSX-IFN-W9_-_all-Upregulated_genes_after_W9_treatment_any_time_any_concentration
Caption: how many of them are known to be type I IFN-inducible (Table 2 and **Table S2**)  Upregulated genes in the ISG databases  Click here for additional data file
Genes (258): ATF3 ZCCHC2 ZNF710 PRRG2 SAMD9 GUCY1A1 AQP9 IL2RA ZFP36L1 ITGB6 SOX9 CASP1 OSBP2 PDE2A FOXS1 ZNFX1 KANK4 TOR3A RNF150 RIGI PLEKHA4 LRP10 TAP1 ST6GALNAC4 NOS3 NUB1 ARID5A APOBEC3F LMO2 PLA2G7 TRANK1 ISG20 HOXD13 DENND2D INKA1 CTSS CD40 DNAH11 SIGLEC1 GRIPAP1 ETV6 TGM2 IRF9 FAP MAN1C1 BLTP1 DTX3L ENDOU SLC24A4 TMEM140 SERPING1 ZDHHC14 RASGRP3 RAB19 ETV7 CNNM1 TRIM26 OAS1 ZNF142 PML TNFSF10 DAXX TRIM14 IL18BP PHLDA1 STX11 ISG15 BST2 CMPK2 IFIT3 STN1 CD274 NKX3-1 PDCD1LG2 ENTREP3 USP42 TRIM25 PSMB10 MOB3C STAT3 TTLL6 PLXDC2 HERC6 GIMAP1 POLL AP5B1 BCL2L14 CNP IL4I1 EIF2AK2 NMI ENPP4 IL15 STEAP4 IFIH1 HSH2D MSX1 SUSD3 GJD3 SLC4A9 ARRDC4 NT5E PARP12 CHST11 SCNN1G RNF213 IRF2 SECTM1 SLC15A3 SOCS1 TSKU TTC31 DTNBP1 DRAM1 ALPK1 SCML4 TAPBP CEACAM1 GSAP SAMHD1 SLC25A28 SIX1 TXNIP COMP UBA7 DDX24 EIF4E1B MUC4 CMTR1 FGL2 PSMF1 PSME2 RAB20 KLF4 CFLAR REM2 ICAM1 CXCL10 EPSTI1 SLC6A12 CIITA TMEM50A UBD LY6E TRIM38 PROKR1 B3GNT9 PARP9 TCIRG1 ASPHD2 APOBEC3H SCN9A TREX1 USP18 EHD4 LGALS8 FBXO39 SLAMF8 SAT1 TNFSF13B JAZF1 STAT2 B3GNT7 MOCOS RIPK2 P2RX7 PATL1 ZBP1 MEOX1 STARD8 XAF1 PDE6C BID ADGRF5 IRF1 TNFRSF1B SMAGP MYD88 IFI6 FZD7 ICAM4 NLRC5 LMCD1 BICDL1 LIPA TENM3 CLMP C2 TAP2 RTP4 DZIP1L CBLN3 RSAD2 C1QB UBE2L6 TRIM21 TRIB3 PSMB8 IFI35 IL12RB1 AGBL3 TNFRSF11A MLKL TERF2IP SHISA5 SAMD9L SLC43A2 PLXNC1 GMPR LRRC31 RARS1 IL15RA IRF8 SLC22A31 NR4A3 TRIM40 RNF31 INSRR NOD1 NEURL3 LAP3 HELZ2 GTPBP1 IGFBP5 RFX5 IKBKE TRIM34 DYNC1H1 IFIT2 ERRFI1 HERC5 GIMAP8 HBEGF RNF114 TDRD7 IFIT1 UMODL1 RNF24 SP110 EGR1 ADAR GRAMD1B OASL TRAFD1 BTC TCEANC2 DHX58 STAT1 TOR1B PARP10 RBCK1 FZD5 AFAP1L2 CGAS IRF7 LGALS9 POLR3GL B2M

Column: Table_2.XLSX-IFN-W9_-_all-Unnamed_1
Caption: how many of them are known to be type I IFN-inducible (Table 2 and **Table S2**)  Upregulated genes in the ISG databases  Click here for additional data file
Genes (42): EIF3E IFIT1B PLSCR1 TNFRSF14 ERF GIMAP2 BATF2 IFI27L1 ISG20 GBP5 PARP15 FBLL1 DDX60 TRIM22 OAS2 OR52B2 GBP1 IFITM3 GIMAP4 SRRM3 BLTP1 IFIT1 CYBB GBP6 APOL3 CAMKK2 IRF4 PARP14 APOL6 FAM111B CPNE8 OR9I1 IFNL3 SP140 TRIM5 TRIM34 GIMAP7 GBP4 CD48 CCL8 OAS3 IFI27L2

Column: Table_2.XLSX-UIFN_anytime_results-Gene_Name
Caption: how many of them are known to be type I IFN-inducible (Table 2 and **Table S2**)  Upregulated genes in the ISG databases  Click here for additional data file
Genes (86): EPSTI1 IFIT2 LGALS9C HERC6 ETV7 UBD TRAFD1 UBE2L6 IFI6 STAT2 PML IFIT3 MLKL RNF114 DENND2D TNFSF10 IRF9 CMPK2 LMO2 TRIM6-TRIM34 TRIM25 DTX3L PLEKHA4 OAS1 SLC15A3 ICAM1 RIPK2 PDCD1LG2 EHD4 TRIM14 ATF3 NLRC5 SLC25A28 LGALS9 SP110 PARP12 CASP1 PHLDA1 HBEGF IRF7 OASL HELZ2 TRIM26 SCML4 USP18 PMP22 DHX58 TMEM140 XAF1 APOBEC3H CDHR5 SCNN1G NAP1L1 CIITA RNF213 TDRD7 SOCS1 IFIH1 TRIM34 RTP4 SAMD9L REC8 CXCL10 COMP HERC5 SLC4A9 RIGI EIF2AK2 LIPA TMEM50A TRANK1 ZBP1 TRIM21 IFIT1 ZNFX1 PARP10 SAMD9 CD274 RSAD2 STAT1 UBA7 PARP9 CARD16 ISG15 FBXO39 MOCOS

Column: Table_2.XLSX-UIFN_-_all-Upregulated_genes_after_UIFN_treatment_any_time
Caption: how many of them are known to be type I IFN-inducible (Table 2 and **Table S2**)  Upregulated genes in the ISG databases  Click here for additional data file
Genes (87): CIITA GRIPAP1 TRAFD1 TRIM25 RNF114 TRIM34 SAMD9L IRF9 TNFSF10 DHX58 OASL DENND2D CNNM1 USP18 PHLDA1 ETV7 HELZ2 HERC6 CXCL10 RNF213 PLEKHA4 SP110 ICAM1 REM2 UBA7 TERF2IP IRF7 IFIH1 MLKL TOR3A STAT1 HERC5 SLC4A9 HBEGF SCML4 LMO2 CASP1 SOCS1 RAB19 RSAD2 LGALS9 TRIM26 UBE2L6 NLRC5 RIPK2 TRIM21 SLC15A3 EPSTI1 FBXO39 ZBP1 TRANK1 MOCOS ATF3 TMEM140 ZNFX1 PDCD1LG2 CGAS UBD PARP12 EHD4 IFI6 TDRD7 PARP9 RTP4 TMEM50A IFIT1 LIPA PARP10 ISG15 XAF1 SAMD9 APOBEC3H IFIT3 SLC25A28 SCNN1G STAT2 EIF2AK2 REC8 PML COMP TRIM14 CD274 CMPK2 RIGI DTX3L OAS1 IFIT2

Column: Table_2.XLSX-UIFN_-_all-Unnamed_1
Caption: how many of them are known to be type I IFN-inducible (Table 2 and **Table S2**)  Upregulated genes in the ISG databases  Click here for additional data file
Genes (18): IFIT1B SP140 GBP1 TRIM34 BATF2 GIMAP4 APOL6 IRF4 PARP15 OAS3 TRIM22 GBP4 IFIT1 FBLL1 EIF3E PARP14 APOL3 DDX60

Column: Table_2.XLSX-Both_IFN-Ws_-_all-Upregulated_genes_after_any_IFN-W_treatment_any_time_any_concentration
Caption: how many of them are known to be type I IFN-inducible (Table 2 and **Table S2**)  Upregulated genes in the ISG databases  Click here for additional data file
Genes (260): TNFSF13B TDRD7 TOR1B ZNF710 ST6GALNAC4 KLF4 CBLN3 KANK4 OAS1 FBXO39 TXNIP SAT1 ETV7 TOR3A RNF31 TCIRG1 BID IKBKE DAXX DHX58 RASGRP3 IFIH1 SOCS1 ERRFI1 DRAM1 NEURL3 SERPING1 DZIP1L IRF7 RTP4 LMO2 ZNFX1 TENM3 B2M TRIM25 IFI35 ITGB6 STAT2 UBA7 ALPK1 GRIPAP1 RBCK1 IRF2 PLA2G7 PSMB8 ENDOU NT5E FOXS1 SLC6A12 ADGRF5 DDX24 TGM2 TRIM26 TAPBP DENND2D CXCL10 SLC43A2 EGR1 RSAD2 TSKU ICAM4 CEACAM1 IL18BP LGALS9 ENPP4 ADAR RNF114 GRAMD1B TAP2 ZC4H2 ITM2A BLTP1 ZNF142 CLMP TRIM34 CD274 TRIM40 PARP12 RNF213 STX11 OSBP2 ICAM1 ETV6 TRAFD1 HELZ2 PDE6C NLRC5 C2 ENTREP3 AQP9 JAZF1 CHST11 COMP EHD4 USP18 SIGLEC1 CMPK2 OASL HERC5 PSMB10 MOB3C TAP1 STN1 CASP1 POLL PROKR1 RNF150 GIMAP1 PSME2 BTC TMEM140 IRF1 GUCY1A1 CNNM1 BCL2L14 TCEANC2 RFX5 SCML4 TTLL6 IFIT3 TRIM14 GIMAP8 UBD LRRC31 IRF8 HERC6 PML CD40 HSH2D POLR3GL FGL2 SLC4A9 DYNC1H1 LY6E STEAP4 IFI6 IL12RB1 MLKL TRANK1 CMTR1 RNF24 SCNN1G DTNBP1 C1QB PLXDC2 LAP3 GJD3 ARID5A HBEGF MSX1 DTX3L SLC15A3 GSAP B3GNT9 APOBEC3F MYD88 RAB19 SAMHD1 MEOX1 PSMF1 IL4I1 DNAH11 FAP ISG20 TRIM38 XAF1 INSRR SLC22A31 NOS3 LGALS8 SUSD3 MOCOS AGBL3 IL15 NOD1 ZBP1 ARRDC4 RAB20 TNFRSF11A GTPBP1 FZD5 NR4A3 IL2RA UBE2L6 ATF3 STARD8 PARP10 CTSS EPSTI1 PLXNC1 SIX1 LIPA SLAMF8 SOX9 TNFRSF1B RIPK2 PATL1 P2RX7 INKA1 AFAP1L2 SAMD9L BICDL1 IRF9 PHLDA1 SLC24A4 B3GNT7 IL15RA LRP10 LMCD1 USP42 SHISA5 TERF2IP GMPR REM2 NUB1 IFIT1 ZFP36L1 AP5B1 CGAS HOXD13 STAT3 SLC25A28 APOBEC3H PLEKHA4 UMODL1 CNP TTC31 CFLAR PARP9 TNFSF10 MUC4 ZDHHC14 SMAGP TMEM50A MAN1C1 IGFBP5 TRIB3 SECTM1 ZCCHC2 TRIM21 PDE2A PDCD1LG2 TREX1 RIGI FZD7 RARS1 NKX3-1 SAMD9 SCN9A ASPHD2 IFIT2 BST2 PRRG2 STAT1 NMI ISG15 EIF4E1B SP110 CIITA EIF2AK2

Column: Table_2.XLSX-Both_IFN-Ws_-_all-Unnamed_1
Caption: how many of them are known to be type I IFN-inducible (Table 2 and **Table S2**)  Upregulated genes in the ISG databases  Click here for additional data file
Genes (68): TRIM34 CAMKK2 APOL3 ZNF142 GBP4 GIMAP7 PDE6C GBP5 JAZF1 ICAM4 ITM2A CCL8 FARSB SRRM3 PLSCR1 TRIM5 FOXS1 OAS3 GIMAP4 SP140 IFI27L1 FAM111B PARP14 STN1 FBLL1 IFIT1 ADGRF5 BATF2 IFITM3 HOXD13 POLL AFAP1L2 PARP15 CGAS OAS2 PROKR1 GBP1 ENDOU DDX60 GBP6 GIMAP2 CYBB IFI27L2 EIF3E IFIT1B CD48 CBLN3 ZC4H2 INSRR GUCY1A1 AGBL3 ISG20 BICDL1 KANK4 OR52B2 IRF4 TRIM22 APOL6 POLR3GL LRP10 OR9I1 AP5B1 ERF BLTP1 IFNL3 DNAH11 CPNE8 TNFRSF14

Column: Table_2.XLSX-Both_IFN-Ws_-_all-Unnamed_6
Caption: how many of them are known to be type I IFN-inducible (Table 2 and **Table S2**)  Upregulated genes in the ISG databases  Click here for additional data file
Genes (21): LRP10 HOXD13 CLMP SIX1 STN1 EIF3E ITM2A CGAS JAZF1 FOXS1 GUCY1A1 PROKR1 AFAP1L2 IFNL3 ICAM4 BICDL1 ENO4 IFI27L2 ZC4H2 ENDOU DNAH11

Column: Table_2.XLSX-Unknown_gene_logistics-APOL3
Caption: how many of them are known to be type I IFN-inducible (Table 2 and **Table S2**)  Upregulated genes in the ISG databases  Click here for additional data file
Genes (37): EIF3E GBP5 GBP6 ISG20 TRIM5 IRF4 CD48 BATF2 OR52B2 IFNL3 IFITM3 GIMAP2 GIMAP4 CCL8 PARP15 IFI27L1 GBP4 SRRM3 CAMKK2 OAS2 DDX60 FBLL1 IFI27L2 OAS3 TRIM34 GBP1 FAM111B TRIM22 GIMAP7 PARP14 BLTP1 IFIT1B TNFRSF14 FARSB PLSCR1 APOL6 IFIT1

Column: Table_1.XLSX-UIFN_4hr_pairwise-symbol
Caption: change or greater and Bonferroni-corrected p < 0.05 are shown in Figure 3B and **Table S1**  Differentially expressed genes in post-ANOVA and pairwise tests  Click here for additional data file
Genes (74): SLC25A28 IFIT1 IFIT3 IFI6 OAS1 DHX58 DTX3L LIPA RNF114 REC8 CXCL10 ISG15 PML RSAD2 CNNM1 RAB19 STAT2 SP110 RIGI HERC6 PARP12 TRIM34 IRF9 UBE2L6 ETV7 IFIH1 SAMD9L TOR3A LGALS9 SOCS1 ZNFX1 TRIM21 SAMD9 TRIM26 TRIM25 SCNN1G UBA7 RTP4 HERC5 TRAFD1 ATF3 CIITA TRANK1 CGAS TNFSF10 IFIT2 PHLDA1 APOBEC3H HBEGF PARP10 DENND2D PDCD1LG2 SLC4A9 SLC15A3 COMP XAF1 ICAM1 MOCOS ZBP1 CMPK2 IRF7 TMEM140 USP18 SCML4 TERF2IP PLEKHA4 HELZ2 TRIM14 EPSTI1 CD274 RNF213 NLRC5 OASL RIPK2

Column: Table_1.XLSX-UIFN_8hr_pairwise-symbol
Caption: change or greater and Bonferroni-corrected p < 0.05 are shown in Figure 3B and **Table S1**  Differentially expressed genes in post-ANOVA and pairwise tests  Click here for additional data file
Genes (58): IFIT2 RIPK2 CASP1 GRIPAP1 EIF2AK2 TRIM34 HERC5 OAS1 SAMD9 LGALS9 EPSTI1 ISG15 PARP9 TMEM50A REM2 COMP STAT2 LIPA STAT1 CMPK2 TDRD7 MOCOS XAF1 IFIT3 DTX3L RSAD2 EHD4 SAMD9L ZNFX1 RNF213 UBE2L6 OASL MLKL PARP12 SCNN1G TNFSF10 UBA7 SP110 UBD TRIM14 PDCD1LG2 CGAS HERC6 CNNM1 IFIH1 LMO2 DHX58 CXCL10 IFI6 IFIT1 USP18 RTP4 TRANK1 RIGI IRF9 FBXO39 ZBP1 IRF7

Column: Table_1.XLSX-IFNW_0_01_4h_pairw_postanov-symbol
Caption: change or greater and Bonferroni-corrected p < 0.05 are shown in Figure 3B and **Table S1**  Differentially expressed genes in post-ANOVA and pairwise tests  Click here for additional data file
Genes (5): RSAD2 IFI6 XAF1 RNF213 USP18

Column: Table_1.XLSX-IFNW_0_01_8h_pairw_postanov-symbol
Caption: change or greater and Bonferroni-corrected p < 0.05 are shown in Figure 3B and **Table S1**  Differentially expressed genes in post-ANOVA and pairwise tests  Click here for additional data file
Genes (11): IRF7 UBA7 USP18 XAF1 IFIT1 OAS1 RSAD2 RIGI TRIM14 RNF213 IFI6

Column: Table_1.XLSX-IFNW_1_4h_pairw_postanov-symbol
Caption: change or greater and Bonferroni-corrected p < 0.05 are shown in Figure 3B and **Table S1**  Differentially expressed genes in post-ANOVA and pairwise tests  Click here for additional data file
Genes (164): CBLN3 TRIM34 UBE2L6 CGAS INSRR NOS3 ICAM4 INKA1 RNF114 ASPHD2 POLL ISG20 HELZ2 IKBKE SLC22A31 DHX58 MYD88 GIMAP1 PSMB10 IFIT3 HSH2D TAP1 MOB3C SCNN1G CD40 RAB19 SIGLEC1 RIGI AFAP1L2 OASL ZNF142 PHLDA1 SLC15A3 ALPK1 RTP4 IRF1 SP110 TNFRSF1B GJD3 TNFSF10 SHISA5 OAS1 TMEM140 LGALS8 LY6E TRANK1 HERC6 LRP10 TSKU RNF31 GTPBP1 RAB20 MEX3B PLEKHA4 PARP10 CMTR1 DTX3L RFX5 TRIM21 TCEANC2 TRIM38 EPSTI1 TAP2 TOR3A ATF3 ZNFX1 TERF2IP CXCL10 FBXO39 NLRC5 MSX1 OSBP2 HERC5 IFI6 APOBEC3H LGALS9 PML IFIT2 ZBP1 TCIRG1 TRIM14 ENTREP3 TREX1 SLC43A2 IRF7 ADAR ICAM1 SLC6A12 CD274 IL15RA REM2 LMCD1 SAMD9 IRF9 DENND2D RSAD2 TRIM25 ST6GALNAC4 FOXS1 IL4I1 CASP1 C1QB SOCS1 PDCD1LG2 TRIM40 SAT1 COMP PSMF1 NKX3-1 AP5B1 RIPK2 TRIM26 BCL2L14 PARP12 STAT2 B3GNT7 STARD8 SAMHD1 SERPING1 CIITA NOD1 RNF213 MOCOS TMEM50A IFI35 TXNIP XAF1 ISG15 HBEGF ARID5A IL2RA TRAFD1 SLC4A9 CNP TRIB3 BST2 CNNM1 UBA7 GIMAP8 LMO2 IFIT1 BICDL1 CMPK2 AGBL3 USP18 SLC25A28 TTC31 PSMB8 ETV7 LIPA SECTM1 TOR1B KCNK7 DAXX IRF8 NEURL3 C2 SAMD9L APOBEC3F PRRG2 RBCK1 ZNF710 ZDHHC14 IFIH1

Column: Table_1.XLSX-IFNW_1_8h_pairw_postanov-symbol
Caption: change or greater and Bonferroni-corrected p < 0.05 are shown in Figure 3B and **Table S1**  Differentially expressed genes in post-ANOVA and pairwise tests  Click here for additional data file
Genes (99): APOBEC3H HERC5 TNFSF10 NOS3 ZC4H2 SLC15A3 TRAFD1 TMEM140 HERC6 EPSTI1 USP18 UMODL1 LGALS9 TRANK1 HELZ2 ETV7 MOCOS LIPA RAB19 SLC6A12 RSAD2 UBE2L6 UBD COMP C2 SAMD9L DENND2D RNF213 PSMB8 PLEKHA4 SAT1 REM2 PRRG2 CXCL10 SP110 IL15RA IFI6 NKX3-1 STAT2 PARP12 CMTR1 IFIT1 RIPK2 ZNFX1 IFIT2 XAF1 NLRC5 LMO2 UBA7 TRIM34 OASL PLXDC2 CD40 IFIT3 OSBP2 OAS1 TAP1 IRF9 ADAR ZDHHC14 IFIH1 PSMB10 DTX3L RTP4 B2M CGAS PML ISG15 IRF7 CNNM1 SLC22A31 TDRD7 ISG20 CMPK2 DHX58 RIGI GET1 PSMF1 SCNN1G PARP10 HSH2D MEOX1 FOXS1 ITM2A BST2 APOBEC3F SAMD9 TMEM50A EHD4 ZBP1 RASGRP3 SUSD3 SECTM1 RNF114 IFI35 TRIM14 CASP1 INSRR SERPING1

Column: Table_1.XLSX-IFNW_100_4h_pairw_postanov-symbol
Caption: change or greater and Bonferroni-corrected p < 0.05 are shown in Figure 3B and **Table S1**  Differentially expressed genes in post-ANOVA and pairwise tests  Click here for additional data file
Genes (182): IRF2 SP110 TRIM26 PATL1 PARP10 ADGRF5 CD40 OAS1 TCEANC2 SCNN1G DTNBP1 FOXS1 SERPING1 PARP12 NR4A3 NLRC5 SAT1 IL15 BCL2L14 AGBL3 CASP1 USP18 EPOR SLC6A12 MOB3C USP42 DRAM1 B3GNT9 ALPK1 HELZ2 SCML4 ISG15 ENPP4 TNFSF10 RIPK2 SCN9A UBA7 HES1 IFIH1 TRIM25 MLKL APLN OSBP2 RNF114 HERC5 ZCCHC2 REM2 HERC6 SECTM1 RNF24 AQP9 SIX1 TNFRSF11A SAMD9 GSAP RASL11B IFIT1 IFIT3 RTP4 FGL2 NMI DHX58 IL12RB1 RAB19 ZBP1 ETV7 SAMHD1 BTC IL2RA AFAP1L2 CLDN4 PARP9 BID CD274 SLAMF8 TOR1B CBLN3 PML TXNIP GUCY1A1 EHD4 STARD8 TMEM50A NKX3-1 EPSTI1 UBE2L6 IRF7 COMP DTX3L APOBEC3H INSRR EIF2AK2 SLC15A3 ICAM1 IFI6 TTLL6 BST2 CXCL10 TAP1 DZIP1L NT5E CNNM1 ETV6 LMO2 APOBEC3F GRIPAP1 DENND2D UBD SLC25A30 OASL LGALS8 TDRD7 PDCD1LG2 STAT3 ARRDC4 BLTP1 CIITA IRF1 TRIM40 SLC4A9 IL15RA CHST11 XAF1 STN1 LIPA ATF3 ITGB6 STEAP4 HOXD13 TRAFD1 FBXO39 TRIM14 DNAJB5 CFLAR CMTR1 SESN2 FZD5 GIMAP8 TRANK1 TRIM34 PRRG2 HBEGF TNFSF13B RIGI TERF2IP ZFP36L1 ZNF142 PROKR1 GJD3 INHBB STX11 SAMD9L NEURL3 STAT2 ICAM4 PHLDA1 RNF213 RASL12 RSAD2 CYREN ZNFX1 SOX9 PLEKHA4 CMPK2 SPNS2 SLC25A28 KLF4 TRIM21 FZD7 MOCOS CEACAM1 NUB1 SOCS1 P2RX7 IRF8 TMEM140 IRF9 RARS1 RNF150 SLC22A31 IFIT2 CGAS

Column: Table_1.XLSX-IFNW_100_8h_pairw_postanov-symbol
Caption: change or greater and Bonferroni-corrected p < 0.05 are shown in Figure 3B and **Table S1**  Differentially expressed genes in post-ANOVA and pairwise tests  Click here for additional data file
Genes (198): PLXDC2 PSMB10 SUSD3 EPSTI1 PSMF1 TOR1B PSMB8 LRRC31 RASGRP3 EIF4E1B NKX3-1 ALPK1 RNF114 LGALS9 CMPK2 RNF213 CBLN3 FOXS1 EIF2AK2 UBA7 MUC4 TANC2 C2 LAP3 ISG15 IFI35 TGM2 OASL SLC6A12 IRF8 ZDHHC14 ERRFI1 BLTP1 RTP4 ISG20 RIPK2 GUCY1A1 WASF3 DTX3L MPPED2 PRRG2 IGFBP5 PDCD1LG2 SLC4A9 TTLL6 CLMP STAT2 HERC6 PDE2A TRANK1 LIPA PHLDA1 CEACAM1 DRAM1 SLC22A31 DYNC1H1 UMODL1 MAN1C1 IL12RB1 PDE6C RAB19 SCML4 RARS1 SOCS1 TRIM26 HSH2D TENM3 CCDC9B NLRC5 CXCL10 SAT1 NR4A3 SMAGP KANK4 SP110 B2M TTC31 STX11 RFX5 TMEM50A IRF9 IFIT1 CASP1 TDRD7 DTNBP1 RSAD2 IL2RA SYNM IKBKE LGALS8 NEURL3 IL15RA LMO2 EGR1 TAP1 FBXO39 NOS3 PARP10 XAF1 DENND2D ETV7 IFIH1 JAZF1 IL4I1 APOBEC3H APELA DDX24 APOBEC3F ENTREP3 TRIM21 MLKL STAT1 RIGI PLA2G7 SAMHD1 GRAMD1B UBD TRAFD1 B3GNT9 PLEKHA4 SCNN1G SLC25A28 BAALC SLC24A4 TOR3A CGAS ADAR ZNF395 OAS1 HBEGF PML HELZ2 DNAH11 IL18BP INSRR GET1 BTC PARP12 CHST11 LRP10 TMEM140 BICDL1 PPL TSPAN5 STN1 PSME2 SLAMF8 SAMD9L SAMD9 CREB3L2 CMTR1 TRIM40 IRF7 ICAM1 IFIT2 SLC15A3 AFAP1L2 TNFSF10 TERF2IP CTSS EHD4 MEOX1 COMP TAP2 TRIM34 C1QB P2RX7 POLR3GL NEGR1 CD40 REM2 DHX58 SERPING1 IFIT3 USP18 HERC5 ENDOU TRIM14 TAPBP CD274 GJD3 IFI6 SECTM1 FAP ZNFX1 GRIPAP1 PLXNC1 UBE2L6 AQP9 MOCOS ZBP1 CNNM1 BST2 TNFSF13B SIGLEC1 ATF3 GMPR OSBP2
